Paper: PMC7993596
Gene lists read by software from the paper's tables and supplementary files (Rummagene). Names were converted to human gene symbols, whatever the organism studied; row order is not kept.

Column: dgaa923.nxml--Hormone
Caption: recovery of 80% to 120% as a requirement. Some hormones, especially peptide hormones (see **Table 2**)  Hormones That Are Easily Degraded Following Blood WithdrawalACTHADHCalcitoninPTHInsulin(Acylated) GhrelinVIPGLP1GlucagonPYYCCKOsteocalcinCTXFGF23
Genes (8): AVP CCK CYP27A1 FGF23 POMC PTH PYY VIP
